Paper: PMC12324457
Source: Rummagene, which extracts columns of genes from supplementary tables. Genes are given as human symbols even where the study used another organism, and not in the table's order.

Column: media-4.xlsx-TH3-189_alkyne_pulldown_TMT-GENE
Genes (1369): AP1G1, HYOU1, ARPC2, ETF1, NUP93, SRP14, ATL3, SIPA1, CDC42, GFM1, NME3, PRPF40A, HNRNPUL1, TWF1, ANXA2, H1-3, ARHGAP1, FDFT1, EEF2, PPP2R1B, ERP44, NONO, ERP29, DLAT, ASNS, VTA1, CAPZA1, PSMB1, DCPH1, LACTB2, YWHAZ, IQGAP1, ERMP1, RAP1B, MCM7, SP100, ACSL3, SUN2, NIBAN1, ACSS2, LRPPRC, SMARCA2, TUBAL3, SMC2, TBCB, SUGT1, HSP90AA1, TARDBP, BUB3, GCN1, CFL1, RPS10, CBX3, CPNE7, ABCD1, DOCK5, PDIA4, CPSF2, CNP, CARS1, RPS15A, LAP3, GOT2, H4C1, EIF5B, ECI1, MYH9, COPG1, IRF2BP2, INPPL1, HTR2A, CORO1C, DOCK11, MAPKAPK3, PKM, POLR2B, CAMK2G, PSIP1, USP48, PPT1, MCM2, SYMPK, LRRC57, FAM120A, LRRC59, COPB1, TP53BP1, DYNC1H1, HDAC2, TKT, TRIM25, SLC25A5, EDC4, ARHGDIA, WIPI2, NUDC, TEX264, AK2, SBDS, RPL5, ILF3, NOP56, HADHB, NUP155, PPAT, RAB7A, DOCK8, PPP2CA, SF3B1, GNL3, HSPA5, RPL4, ZFR, HNRNPR, PRDX4, PPIA, ATP6V1H, PLEC, EIF2B1, ZYX, KTN1, IDH3A, NUP107, LYN, RHOC, EIF3E, ARHGAP4, NAIP, XPO4, EIF3B, SCP2, CYRIB, SFXN3, RPS16, FOXK1, ATP13A1, TIPRL, DLST, ME2, SRP9, CNOT1, PYCR2, NME1, RPL10A, GMPS, LIG1, DGLUCY, FH, DNM3, RAB3GAP1, PSMD5, GNAI2, TAGLN2, PPP2R1A, CCT6A, CHD4, RACK1, ANKHD1, PARN, NT5DC1, STK26, CUL5, ATP5MC1, XPO5, RAN, MYBBP1A, EIF4G2, STK10, MTA2, RUFY1, SACM1L, UBA2, PRKCD, IPO9, DDX18, PPP2R2A, REEP5, SAMHD1, SPR, DCK, NECAP2, FARSB, GPX1, DYNLL1, ITPR1, NOMO1, ALDOA, PPP1CB, ABCE1, HSPH1, TPM4, H1-4, CAPZB, SNX6, PTPN12, PCNA, GEMIN5, MTREX, CSE1L, PREP, CSDE1, ESD, TSPO, EIF4A2, RPS6KA1, XPOT, P4HB, STRAP, RPL28, YWHAH, ARF5, OTUB1, CCT4, PRKACA, DDX5, TSN, SERPINB6, ACTBL2, FMNL1, EIF3M, SRM, PLOD3, STXBP2, NAA10, IPO7, LMAN1, WDR43, NAPRT, PRPS2, PLCB3, PTK2B, CYP51A1, PSMA7, ROCK2, AP2A2, NIT2, NAPA, PYCARD, PTPN6, UFC1, SEPTIN11, DDX46, TOP2B, RPS6KA3, PSMD11, PRDX2, ARHGEF1, EEF1A2, PSMA5, TUBA1B, GRK2, EXOSC10, PEBP1, NRDC, TBCE, DHX9, VCL, VAPB, MTA1, UBR4, CAMK2D, PYGB, ST13, MAPK1, RAB10, PPP6R1, PFKP, AGL, SNTB1, PDIA5, WWP2, PSMD6, SLFN11, CERS2, GCDH, NAA20, SMC1A, RBBP4, PLEK, IRF8, ILK, AARS1, DARS2, ACAT1, HNRNPA2B1, RPS4Y2, CUL3, RNH1, ALDH2, TUBA8, SYK, AKR1B1, RTCA, ARCN1, MTHFD1, HSD17B11, IMPDH2, VAPA, BAZ1A, MSH2, USO1, SHMT2, ACTR2, COPG2, SRRT, HMGB1, ASPH, STT3A, ABHD16A, SERPINB10, F13A1, HGH1, BTK, RPS2, CPSF3, YWHAQ, NUP54, CYB5R3, HEATR1, ABCF2, COPS6, ATP2B1, COPA, AP1M1, GSN, HNRNPL, ACO2, HSPD1, VPS29, VDAC1, LCP1, BPNT1, UQCRC2, SRP68, UBA7, IGF2R, NEMF, RPL7A, MSN, CHORDC1, RRAGC, CDC37, UQCRC1, ARHGAP17, WDFY1, VAT1, NUMB, ARL8B, PSMC2, RBPJ, CPNE1, HSPA8, PRDX3, PPIC, RBM25, SDHA, PTPRF, HSP90AB1, HCK, ASH2L, VPS13C, HM13, ASCC3, ARHGEF6, RHOA, UBE2M, HK3, CYTH2, SLC44A1, API5, RENBP, DNAJC7, CYFIP2, OLA1, ACTB, THOP1, DPP3, HK1, RB1, TPR, COMT, IPO4, ACADM, WASHC5, UTP6, CAP1, PNN, H2AC1, NANS, TCP1, GAPVD1, VDAC3, SLC3A2, CAPN1, ATIC, RAE1, STIP1, PDS5A, ACSL4, IDH1, DNM2, SEC24D, AGPS, VASP, ANXA1, SNRNP200, HSPA6, PFKL, ANXA7, BAX, DNM1, CKAP5, SAFB2, INPP5D, TALDO1, RPL29, DHX15, TUBGCP2, RPL18, SUGP2, CA2, MYL6, ATP2A3, G6PD, STRBP, YWHAG, HDAC1, SLC25A4, RGS19, VCP, CSTF2, USP47, MYO18A, DSTN, GALK1, XRCC5, PRDX1, RANBP2, MAPKAPK2, FN3KRP, PARP1, ERAP1, DDX19A, HNRNPA1, RPL27A, TUBGCP3, LMAN2, PPM1G, PGD, APOOL, PSMA1, GNAI1, CTPS1, UBR7, AP3D1, ADPGK, ACAP2, GSTM2, RPS27L, DGKZ, IARS1, DENND4B, DOCK10, HSPA9, SHMT1, HBD, SWAP70, TOMM40, DECR1, RUVBL2, PSMD3, MICAL1, PEPD, HDHD2, CYTH4, RO60, PSMA3, AHNAK, PTBP3, RP2, RPA1, IPO8, C2CD5, EXOC1, RPN2, HNRNPD, MCCC1, SPAG9, PRMT1, TUBA1C, FKBP4, SKIC2, TWNK, KRT1, UNC45A, PRPF8, LETM1, PARVG, HSPA1B, CPPED1, GNAI3, LRRC47, AHSA1, TUBA4A, UBE4A, PSMD12, HSP90B1, ALDOC, AHCY, MCM5, TXN, ARFGEF2, RECQL, DIAPH2, ELMO1, ADK, ANXA4, FKBP5, TXNRD2, MAPRE1, RAB3GAP2, SYNCRIP, DHRS9, PRKDC, SMC4, TPT1, USP10, LPCAT2, EIF4A1, LIG3, PSMD13, CAPN2, DDX1, GLUD2, ITGB2, CAPZA2, EVL, PAK2, ATP2B4, GBE1, HSPB1, PLIN3, XPO1, WDR12, NUTF2, TUBA1A, ABCF1, RPL10, CANX, HARS1, EIF5A, TASOR, GCLC, ILF2, RAD50, GLOD4, SEC24C, RASGRP2, GLO1, CISD2, EPS15, GDI1, PHIP, HMGCS1, TRAP1, EIF2S2, USP14, RAC1, VDAC2, EPHX1, CACYBP, PSMB8, GGA2, PDS5B, CARM1, ACTR3, CAMK2B, ACAD9, SRP72, KDM1A, AAK1, PFN1, WNK1, ARHGEF7, PPP5C, IQCJ-SCHIP1, HSPA4, KDM4A, TPM1, TK1, DDX17, TXNRD1, HNRNPH2, H2AZ1, PAICS, APEX1, STAT1, RCC2, GFPT1, PRKRA, MRPS27, BCAP31, PGAM1, ASS1, MYH10, CLTC, TMX1, ARPC3, NSF, GART, MGST3, AKT2, FBL, IMMT, ATP1A1, EFTUD2, ELOB, HNRNPM, SATB1, HARS2, MATR3, TKFC, DRG1, EXOSC3, PPP3CA, PABPC4, MCM6, SSB, SAE1, RPL3, SNX1, CPNE8, SART3, GDI2, RABGGTA, DLD, PRPF19, TARS2, SAMM50, SFXN1, PA2G4, POTEF, CCT5, SNX2, PCMT1, HEXB, NUP205, SEC61A1, FN3K, MYO1G, TBC1D5, COPB2, PUM3, DYNLL2, ARF4, RRP15, SRGAP2, RPL30, PSME2, SAFB, ITGAL, EIF2S3, SRRM2, GTF2I, GSTK1, RPS23, PPP1CC, DCPS, CSTF3, HDHD3, NUP98, CUL4A, RPL9, TUBB4A, KHSRP, RFC2, CS, NRAS, ALDH16A1, YARS1, NUP133, DKC1, FMR1, PGP, RAB1B, UBA3, PEX11B, EEF1G, CAD, PLAA, SEC63, LTA4H, MAT2B, SND1, ARFGEF1, GGCT, BLVRA, PLS3, IVD, POLD1, DDB1, USP15, ERLIN1, AP1B1, HNRNPH1, BZW1, HDLBP, YWHAB, SLC25A24, CNDP2, HDGF, NEK9, WDR3, CCAR2, PRDX5, MCM3, TOP1, PREB, BOP1, ARAP1, AP2B1, ZNF598, PSME1, TSLIG3A, PRKACB, ACTA1, SLC2A5, PPIH, ROCK1, H1-5, ANO6, ACLY, ETFB, MDH1, OGT, PABPC1, SUCLA2, KIF5B, RPL12, STING1, LSS, FAF1, GNB2, DDX6, FEN1, RAP1A, PNP, EIF4G3, IPO5, PUS7, PIK3R1, SERPINB1, RPS9, MAPK9, NOL10, GSTO1, ATG3, PDIA6, GNPAT, PLPBP, NNT, RPS10-NUDT3, DEF6, PLCG2, GSTP1, LBR, NLRX1, PITHD1, RPL18A, SMU1, PPP2R5A, GAPDH, PPP6C, NUP210, TOP2A, ALDH1L2, UCHL5, EPRS1, CPSF6, ELP2, CNN2, ATP5F1A, ARL6IP5, PCK2, SF3B3, UBE2L3, OPLAH, RPL6, SLC25A10, PCBP1, FLII, ALDH9A1, CLIC1, ESYT2, TMT1B, PPA2, RGPD1, NCBP1, DNAJA2, MCCC2, HSPA4L, RPS4Y1, CCT7, ANXA6, MSH6, COPS2, ARPC5, TPP2, TRNT1, HADHA, TM9SF4, ZNF611, SEPTIN7, TOMM70, RAB5C, AP2A1, NUCLEOLIN, CCT8, FTO, CAPNS1, RAC2, PSMC5, LRRFIP1, PPP1CA, CAT, HSPA1L, DDX3X, MYO1D, UTRN, HADH, RPS11, STAT6, CHI3L1, SCPEP1, MCM4, TTK, ZMPSTE24, FDPS, DNAJA1, CHAMP1, EHD4, CDKN2AIP, PRSS1, CAND1, MYO9B, DNMT1, CTPS2, HP1BP3, PRPF38B, AP3M1, PTPRC, NUP50, PRPF6, CES1, PPA1, CSTF2T, NUMA1, IKZF1, SERPINB8, CPT2, MTCH2, PCCB, CHID1, IDH2, ACACA, LANCL1, MAP2K1, STXBP3, RARS1, PML, DARS1, AIFM1, PACSIN2, NEK7, VARS1, RAB2B, APLNR, ARHGAP45, NELFB, VAV1, PSMD10, IARS2, CCT2, RPAP3, RBBP7, GSR, GLS, COLGALT1, EIF3A, RPS7, HSD17B10, IDI1, PPP2R2D, ELF1, SLC25A1, HEXA, RPL13A, RABL6, ABR, ARHGDIB, ATP5PB, STT3B, AFG3L2, ERLIN2, SLC25A3, SKIC3, DOCK2, RPL23, RNASEL, NOP58, GLUD1, SRPRA, NUDCD1, TSLIG3B, CARD9, S100A9, APOBR, EIF2A, CYC1, RPN1, TTLL12, ASMTL, TAP1, TARS3, OGDH, BCAT1, UMPS, NADK2, DDX3Y, RSL1D1, KARS1, ATG7, KDM3B, YWHAE, IMPDH1, EIF3K, SF3B2, EIF4E, PAPOLA, RNASEH2B, LMNB1, XRCC6, PSME3, CPNE3, ACTN1, MNDA, EIF2S1, GPD2, TPI1, MAP1S, POTEE, RPL34, RAB14, ADSL, DDX39A, LARS1, XRN2, GRB2, ARPC1B, EEF1A1, ATXN2L, EWSR1, SEC16A, CPNE2, H2BC11, COTL1, RPL32, SUCLG2, ENO3, CDK6, H3C15, DCXR, TMED10, PRPS1, LDHB, CTSG, TRIM28, SRSF1, SPTAN1, FXR1, HNRNPU, UBE2K, SRP54, DDX39B, KPNB1, ATP6V0A1, RAD21, TUBB4B, ENO1, ESYT1, CBL, NCAPD2, TDRD7, GRPEL1, ABCD3, SLC16A3, PTDSS1, FERMT3, PLIN2, HCFC1, PSMA4, AKAP1, DPYSL2, CALR, KPNA4, GRIPAP1, SRPK1, ATP5F1B, ATP6V1A, NLN, TMPO, AP3B1, DEK, TCIRG1, RAB5A, RPS27, HNRNPH3, PTBP1, SMARCA5, HSD17B12, HNRNPAB, KHDRBS1, SIN3A, ECHS1, SEC22B, ITPR2, MICAL3, MACROH2A1, PPP2R5D, SRP19, SORD, PRRC2C, MACF1, ELAVL1, AARS2, TNS3, GRHPR, GSTM4, RPS27A, ATP6V1B2, VPS26A, RPL21, CRKL, SF3A1, EEF1B2, ZC3HAV1, TUBB2B, CLIC4, GANAB, FAM120B, PRKAR2A, IGF2BP2, AP2M1, PYGL, GSPT1, TNPO1, TPM3, ACOX1, MYO1F, PRMT5, DNM1L, PKN1, WARS1, NAXE, TLN2, GSTM5, BROX, RPLP0, PPIB, PRDX6, GMIP, H2AC21, SLC7A5, RTRAF, UFL1, HNRNPC, AHCYL1, RPS12, TBC1D13, OPA1, TBC1D9B, RPS5, ATP6V0D1, POR, CMAS, RHOG, AQR, ATP2A2, SPTBN1, EPB41L2, SNX27, AIMP1, SKP1, PRKCB, PUF60, ARF3, ATXN10, DCTN2, AMPD2, OXSR1, OCIAD1, VPS4B, DOK2, PTPN1, RPL19, FSCN1, NME2, CPSF7, RAB5B, CPT1A, GPI, NPM1, NAT10, PSMD2, MAPK14, LYST, LMNA, SMCHD1, H1-2, PTPN23, DYNC1LI1, UBA6, IKBKB, LGALS1, SPTLC1, VCPIP1, ELMO2, RNPEP, RPS6, KPNA3, AIP, COPS7B, TMOD3, PMVK, SEC23B, ACOT1, NMT1, ITPA, PGK1, TLN1, PYGM, RPL7, GRAMD4, CCDC88B, WDR36, PITPNB, KIFC1, EIF4G1, EFHD2, ATAD3A, SMC3, DAGLB, SUPT16H, PREX1, POP1, CAPRIN1, PGM2, U2AF2, ARPC1A, WDR1, PSMA2, SQOR, TNPO2, ATP10D, PCCA, FASN, SUCLG1, ACIN1, GYS1, OSBP, NAE1, UGP2, DDOST, PTGES3, DENND4A, PCBP2, GLMN, S100A4, ARHGAP25, APRT, LRRC8C, XPO7, PRKCA, ATP5F1C, SDCBP, SEPTIN6, SLC25A6, FMC1-LUC7L2, NPEPPS, HNRNPDL, ARHGEF2, AKR1A1, RAB1A, HPRT1, CAP2, CERT1, TRAF3IP3, AP1S2, ADAR, STK25, SLC25A19, GSTM3, MLEC, HAT1, DIAPH1, MAP4, CUL4B, MTHFD1L, GPX4, TECR, SDHB, UPF1, TCOF1, RPS3A, PDIA3, TUBB6, SMARCC2, MAT2A, UBA1, CORO1A, NUP214, VPS35, CSK, TRIM21, HNRNPK, KRT2, HNRNPA3, ACTN4, BLMH, USP5, STAT3, ACACB, UGGT1, ACADVL, PPP6R3, TBC1D15, XPNPEP1, PSMC6, HCLS1, EIF4A3, SMARCC1, EIF6, CUL1, PDCD6IP, SFPQ, GNB4, SULT1A1, USP7, PGLS, GATM, UVRAG, SLC2A1, HMGCL, OTULINL, PSAT1, H2AX, PIK3CD, SERPINH1, SLC25A20, NCKAP1L, HUWE1, PHGDH, RDX, CCT3, ALG1, FKBP8, RTCB, ZC3H11A, GNB1, NAA15, NARS1, TNPO3, INF2, CAPG, AIMP2, NSUN2, CORO7, TUFM, EIF3H, TARS1, RAP1GDS1, COPS4, KCNAB2, RAB2A, HMGB2, TUBB, SRSF3, GSPT2, RPL11, TXNDC12, RPS4X, ATP6V1C1, LONP1, FES, PLCB2, CYFIP1, CHERP, COPS3, LDHA, AKR7A2, ANKRD17, NASP, KYNU, SEC31A, RUVBL1, HTATSF1, LARP1, VKORC1, STK24, ADSS2, EZR, RPL15, FLNB, UBLCP1, TBCD, PCYT2, DDX21, PSMD14, EEF1D, DCTN1, RPS8, KIF2A, CAMK1, ECH1, MDH2, USP4, ECPAS, CKAP4, COASY, STAG2, EIF3L, ILKAP, ACTC1, ACO1, LMNB2, PTPN11, ANP32B, EIF3D, APEH, RPS3, RPS25, NAA16, PSMA6, CORO1B, THUMPD1, NUP88, EEFSEC, MTX2, RRM1, ARPC4-TTLL3, EIF3C, LRRC8D, PSMD1, H3C1, VAV3, DHCR24, TRAPPC8, TWF2, ANXA11, BZW2, ERI3, NUP160, ANXA5, RANGAP1, TOR1AIP1, FAR1, ADH5, AKT1, HSD17B4

Column: media-5.xlsx-Sheet1-GENE
Genes (2446): H3C15, TLE3, PPIA, GSR, EWSR1, BCCIP, TRMT112, CIAPIN1, NUP107, BIN2, RBM39, COMT, TRAPPC9, POLD3, H3C1, ATXN2L, DYNLL1, RPA1, NTMT1, CES1, OTUD6B, PRKCA, COTL1, EXOC2, USP16, LAT2, P3H1, MRPL1, XIAP, PICALM, FCGRT, SF3A3, XPO6, ERMP1, FOXJ3, EML2, PRKCI, GEMIN4, PPP2R5E, CSDE1, HIP1, SH3GL1, UBA6, EIF2B5, RPE, INPP5D, IST1, MATR3, CSNK2B, G6PD, MIF, SS18L1, TRAPPC5, MRPL10, DENND3, DPP3, FASTKD4, LRPPRC, NCKIPSD, CYRIB, ACACA, APEH, ADSL, TARS2, GUK1, MRPL50, TCIRG1, MVB12A, CTCF, NFATC2, ISOC2, DOK1, PRPS1, MCM2, IDH3G, RBM17, GMPR2, PRPF3, GTSF1, EIF2B4, CCNDBP1, GOT2, PCYT1A, RFFL, BLOC1S1, HCFC1, FOXK1, ANP32E, ADSS2, STIM1, SMC3, APRT, PSME2, CNOT12, WDR1, MTHFD2, TRAFD1, NUDCD1, HCK, SEC31A, CNBP, STRIP1, GNAI3, TELO2, RAB14, BTF3, AKAP8L, GOLPH3L, NUP62, MAT2B, STOML2, RNASEH2A, RNH1, RBMXL1, CTSC, NTPCR, PCTP, RSL1D1, VPS39, CPT1A, DHX30, SAAL1, NFYC, PSMD10, SART3, EHD4, MAPK14, BYSL, DOHH, ALDH16A1, SNX6, VPS41, HNRNPK, CAPN1, HUS1, NELFB, TLN1, NDOR1, GAPVD1, INTS3, ALDH1L2, SH3BP1, CTPS1, BPNT1, IL18, PKM, AKAP8, DLAT, ALAD, F13A1, NUP50, PPP5C, RPS3, AIRIM, SF3B5, MAP2K2, PUF60, CTNNBL1, RPL17, ACAA1, DPYD, COPS7B, DDX6, RRBP1, KDM1B, EIF2A, CAPNS1, MTREX, DRG1, IKBKG, GGCT, SNUPN, FCHO2, DNM1L, PSMD9, EGLN1, ACSF3, TIA1, NFATC2IP, MIF4GD, VPS35, SLC7A6OS, LSM14A, KPNA4, REXO2, LDHB, HSD17B12, TRABD, PARK7, HK1, AASDHPPT, ADPGK, C17orf75, HDAC8, HDGFL2, GAMT, KPNA3, SIL1, NOL10, RANBP10, CNOT11, TPI1, SUCLG2, CPSF3, AK1, SEC13, NUFIP2, ASS1, CBX8, STK24, HSPA8, MPP1, SH3BP5L, IVD, CLIC4, ACLY, COG5, PHF5A, MAPK3, BTK, TXNL4B, HSDL2, HBS1L, ANP32A, AP2A2, GTF2E2, FADD, FIP1L1, PGM2, SF3A2, MIDEAS, DPH5, TFCP2, TRIM25, CDKN2AIP, PSMD6, ATG5, CCDC91, PSMC6, ZWINT, CAPN7, DPH3, UBXN6, SNRPC, RPS3A, DDX5, DGLUCY, CRKL, PXN, HTATIP2, RAVER1, HIGD2A, USP4, CELF1, ELOB, WNK1, ARAF, BRCC3, COPG1, ENOSF1, PAIP2, VCPIP1, UBXN7, AHSG, MTFR1L, PSTPIP1, PRKAR1A, GTF2H2, IDH1, RRM1, CDC20, RBM12B, ATG3, BMP2K, DECR1, VPS26C, SSB, ARMC6, ACO1, YWHAB, SPART, PRKRA, NANS, NNT, PDCL, CEP43, CLPP, GSTK1, RNPEP, ESYT2, PAK2, ELMO1, UBE2Q1, HDAC10, SLC7A6, LDHD, SF3B1, USP7, BZW1, INTS4, RBM47, EXOSC8, PIN1, RECQL, TRIM28, SNRPD2, ABHD14B, EIPR1, CHERP, ARHGAP30, RABEPK, GPX1, LAMTOR3, MVB12B, MIA3, EIF4G1, UGDH, RABL3, EIF3D, SAMHD1, CTBP1, MRPL53, NOC2L, RPL32, UAP1L1, DTWD1, POLR1F, TK2, HECTD1, EPHX2, YRDC, GGACT, SNX3, RBPJ, RAP1GDS1, S100A11, VAT1L, CCDC25, TPP1, WDR73, CCNL2, PLIN2, S100A8, SACM1L, PTPN1, PDXK, ANXA10, TMOD3, FSCN1, DDX39A, DENND1C, TTC39C, CWF19L1, LSP1, ATF7, DDB1, GTF2E1, BAG2, YWHAE, PYCR3, ACTR8, RPL18A, MACROD1, POLR1D, DCPH1, WDR82, RPS6, NLN, TPRKB, HNMT, PEX6, AP2B1, TOR1AIP1, BCAT1, THOP1, UBE4A, ARHGAP35, HSP90B1, ZSWIM9, FAM120A, TBC1D17, RLF, RBM27, TPT1, NISCH, SEC23B, TBC1D9B, ARID1A, ARHGEF6, OTULIN, HCLS1, RELCH, MRI1, PML, INTS5, ZNRD2, GAK, CCT7, PTGS1, USP14, CPPED1, TONSL, TOMM34, NARS1, TMPO, LYRM7, ACP1, MCL1, NAA15, RPS8, NUP54, PCK2, RAB21, GATD1, SHC1, NIPSNAP1, FMNL1, ECHS1, ATXN2, XRN2, BLOC1S4, SRRM2, FGFR1OP2, MTURN, HSPD1, STAT2, MSH6, IRAK4, TSN, ARF3, TASOR, KIAA0930, IRAK1, NUP98, COPA, POLA2, PSMD14, LEMD3, MDH1, LRRC47, HNRNPD, NUP93, HSPA6, EEF1B2, HNRNPA3, STAT6, EEF1D, EIF1AD, CUTA, FPGS, IRF8, YME1L1, GFPT1, PDS5A, APAF1, SUGT1, SVBP, PEX11B, UNC13D, HNRNPH1, GSTCD, PKLR, MRPL37, C5orf22, OSBP, APPL1, EIF2B3, USO1, PDHB, FUBP3, DENND4B, BAG3, LDHA, ARPC1B, DNAJC3, EXOSC1, SYTL1, RARS2, CARD9, CBX1, HNRNPA1, NUP188, DAZAP2, RPN1, RPL34, EXOSC5, IK, RAE1, PIK3R2, RHBDF1, JMJD4, GEMIN2, CAP1, IPO9, PDIA6, SYK, NAPRT, RPS23, AKR1A1, EDC3, ZYX, GPS1, NPEPPS, HIKESHI, PANK4, MCM3, PPAN, C14orf119, IMPA1, RCC1, DBT, ELOC, CIAO3, TERF2IP, NUP35, SIN3A, GLRX5, VHL, RIF1, U2AF1, ARHGAP1, PAPSS1, PLEK, DDX39B, DARS1, BRAT1, NUP85, RPS28, EIF1, GORASP2, SNX4, SPAG9, INTS14, EMC10, RBBP7, GRHPR, ARHGAP4, BAK1, DYNC1I2, ELMO2, CLTC, LRCH1, AP3M1, PPP1R3G, ANXA1, NPLOC4, COPS7A, ARHGAP17, TBC1D15, PAXX, DNTTIP1, ACTR3, ARHGDIB, PPP4C, SEC24C, GNL3, MED17, KLHL36, VPS36, ADIPOR1, CDK1, LGALS1, EIF3B, ATXN7L3B, EFHD2, ATP6V1G1, ARHGAP45, FBXO4, RAB44, GID8, ANAPC15, SPIN1, ATG9A, TUBA1C, ZFP36L2, SERPINB8, PSMD13, APIP, ACBD3, UMPS, HGS, RUVBL1, MAP2K1, ARL1, CSK, SBDS, GPSM3, UCHL5, MZT1, POLR2M, RPL36, PBDC1, ASPSCR1, NUP205, PPOX, SORD, ABCF2, GFER, TNS3, AARS2, CFL1, ABCF1, FHOD1, KCTD5, VPS13A, PRDX4, ETF1, PSMD5, IRF3, NDUFV1, ATL3, SF1, MRE11, ARF5, LARP1, GART, EIF4H, NAXE, SF3A1, CDC5L, RPL27A, RPRD1A, KPNA6, PTBP3, HADHA, UPF2, ARHGAP25, SPAST, PURB, RHOT2, ACADS, DCTN4, ACAD8, EPS15, USP24, NCOR2, MED30, ADD1, HNRNPUL2, BLVRA, TTC27, HNRNPUL1, CPNE3, TUBB6, NDUFS1, LAMTOR2, RAB18, TLE1, CHURC1, PSMD12, DYNLT3, NAMPT, GBE1, BAG5, RINL, IBA57, IMPACT, KDM1A, USP39, CUL5, STAMBP, AZU1, RPA2, RPL8, UBE2K, TNPO1, TP53BP1, HOOK3, ACTN4, EMC8, AKT2, YTHDF2, NR3C1, AQR, RABEP2, NOB1, RASGRP2, LRMDA, FUBP1, CELF2, RPL30, ZBTB34, STK25, SARNP, RAB3GAP1, CYTH4, SEC16A, ZBTB7A, CNOT4, ECHDC1, GSKIP, DCTN2, RPS27A, COX7C, PGM3, FES, MSH2, DIMT1, SRM, ATIC, LARS1, KANSL3, GATB, SNTB1, TALDO1, MTM1, FXR1, GEMIN5, OTULINL, OSTF1, GTPBP1, RNF114, RARS1, WIZ, RTF2, TIPRL, KIFC1, PPP1R37, ETHE1, PRRC2C, TSSC4, RAN, POLDIP3, PPID, CAD, RCOR3, GTF2F1, NME1, COQ8A, INTS7, SMS, DOCK2, ABHD10, PDIA3, OGFR, TAOK3, WAPL, MILR1, SUPT6H, SMARCB1, LAMTOR4, UBAP1, MCM6, FAU, IAH1, PGPEP1, VARS1, MYO1G, ARPC2, SNRNP200, MYO1F, MAPK9, CNPY2, PRKCD, SYMPK, PUS1, TOMM70, DHRS7, INTS1, REPS1, NHLRC2, CTSZ, NACC1, GSTP1, CKB, VPS11, CAPZA1, EXOSC3, COPS2, HDHD3, RPL10A, HTT, CBL, GSTM3, AP3M2, SMG1, ALDH6A1, DUS1L, PCID2, FARSB, OGA, OLA1, UBE2M, PDCL3, RUFY1, TTC38, FKBP3, GRWD1, SAP30BP, DPYSL2, TNFAIP8, PITPNB, UPF1, DAGLB, SUMF2, NUP58, EIF4A2, EIF4ENIF1, RPL28, MAEA, PDCD4, TSNAX, PPP2R5D, ARF6, CHMP5, CNTRL, FOXP1, GLTP, PPM1B, PSMC4, RUVBL2, TDP2, PDXDC1, CASP8, CUL1, PARP4, SOD1, CIAO2B, PAFAH1B2, ARFRP1, CDK5RAP3, EIF4G3, RAD21, BICD2, HNRNPL, PPP4R1, ACACB, THUMPD1, ANKFY1, DUSP3, HAT1, PSMC1, COASY, PAXIP1, RRP9, GTF2A2, RPS20, PDHX, PSMC5, METTL14, PDLIM7, PLCG2, RBM14, MYH9, SPECC1, AHCY, SAE1, PHAX, GSN, STXBP2, DNAJC17, RIPK3, VPS26B, PAFAH1B3, IPO8, TRIP4, ST13, NDRG1, SYAP1, GTF3C2, NIBAN2, COLGALT1, DDI2, CRTC2, MSRB2, UBE2R2, PSMF1, CBX5, PSD4, ATOX1, CRYZL1, GATC, ATP6V1C1, DCTN1, ARF4, CAPN2, MVK, USH2A, CLIC6, COPE, RBM15, CACYBP, DIS3, RBCK1, TRAPPC2L, COMMD10, RBM22, BCL2L13, TES, LARP4B, KYNU, SH3KBP1, ALKBH3, SNRPA1, SMARCA2, LMNA, OPLAH, MVD, SLC4A2, PLPBP, CCT6A, SSH3, DDX20, PSMC2, STRN, IRF2BP1, NUDT9, TRIM21, TBC1D13, OAS2, ACTR2, PRKAR2B, THEMIS2, COPS8, COA7, GBF1, PLEC, NUSAP1, USP47, WASHC4, PSMB7, TPP2, PIK3CD, NUP88, TMLHE, UBA1, DPH2, ATP6V1B2, AIMP2, C1orf35, PSPC1, EIF3M, C1QBP, COMMD6, RIOK2, UCHL3, ACTN1, ACOT11, HDDC2, HINT2, COPB1, PLEKHO2, GLMN, PTRHD1, VPS4B, CKAP4, CIAO1, CORO1B, PRPF6, ASMTL, CCT2, CDK2, SP1, FLNB, PRKDC, NHSL2, GIPC3, EIF3A, NCF4, PGK1, SMCHD1, BOP1, CAND1, FAM114A2, MICAL1, NIPSNAP2, HNRNPF, FDXR, INTS9, MDH2, TRAP1, ZC3HAV1, CDK6, CBR1, GOLPH3, DDX21, YARS1, BCAS2, EIF4E, HNRNPA0, NUBP1, MROH1, CHD1L, DR1, MOB2, TXNIP, FAF1, BKGD, HDDC3, HSPA4L, ITPR1, PLOD3, PRMT5, RPL24, ARIH2, MAP1S, PARVG, SCP2, PYCARD, TRAF3IP3, SIPA1, IKBKB, UBTD2, EDC4, YWHAZ, RIMS3, BIRC6, PRKCB, IL17RA, HINT1, TFG, RTRAF, SDCBP, MED7, CDC23, RAB5B, PAICS, TRPT1, RAPGEF1, UNC119B, POR, ANAPC7, PDLIM5, FNBP1L, SASH1, EEF1E1, USP15, MECR, LILRB4, NAE1, NUDC, PSMA4, THOC1, QPRT, SMARCC1, UBE2J2, ARHGEF2, HPCAL1, PTGR1, PDSS2, MPG, SNU13, ABTB1, KRT79, OSBPL9, MKI67, HNRNPU, SNX27, CAB39, VPS33B, PRDX3, PIK3C3, COQ5, PPP6C, VIM, PTBP1, IFIH1, ACCS, ASF1B, GDI1, PRDX1, PPA1, RPL12, ATG16L1, RPL7A, EIF5, AP1G2, ERCC6L, NAIP, TACC3, SRI, EEF1G, ANXA6, MYG1, PRKAR2A, CTSB, SMC1A, CARM1, MACROH2A1, ARPC4, VAV1, DYNC1H1, GDI2, PSMA5, DDX1, RELL1, GON7, PLCB2, ERBIN, PDLIM1, UBA2, DNPEP, NDRG2, SNX2, MGRN1, SLC4A1AP, GMPPA, CBX3, TRIP11, CDK4, EHBP1L1, CNOT9, SRP9, PCBP2, SHMT2, FBXO7, MTHFD1, IFT27, ANXA2, RPL3, CAPZA2, GNPDA1, AK6, CES3, DLD, BRWD1, LPCAT2, ABCC8, DDX42, GLA, RAB3GAP2, CORO1C, ANKRD27, TRMT2A, METAP2, RANBP3, PPP3R1, ARHGAP18, CUL4B, CLPB, S100A2, MTHFD1L, UBR5, GIMAP8, DNAJC9, FDFT1, SURF4, SHCBP1, ZW10, MCMBP, MTMR14, TSLIG3B, TBCD, HSPBP1, ZFR, MAN2C1, PIK3AP1, KPNA1, TAF6, METTL13, RTCA, PTPN9, FAH, CDK9, CIAO2A, VPS35L, CASP2, MCM5, MRPL24, RPS12, ASNS, DNAJC7, POTEI, AGK, KCTD3, GLS, P4HB, ANXA4, HACL2, ABI1, TOP2B, EPN1, PPM1F, PNPT1, NEK6, FBP1, MMS19, MYL6, NDUFA5, AARS1, NSF, ANKHD1, COG1, CAT, RPS2, ACAA2, IARS2, PPM1E, CSTF1, PIK3CB, RACK1, NFIB, KDSR, CCNL1, VTA1, MTA2, ILK, UBASH3B, EEF1AKMT1, TACC1, PYGL, GTF3C1, GPKOW, BSG, MLST8, UTP18, LACTB2, IARS1, ELAC2, CCDC88B, HK3, PAPOLA, PEPD, PREX1, CD99, TBCK, RHOA, SSRP1, DGKZ, CEP85, HNRNPDL, SFPQ, TPRN, ATP6V0D1, USP9X, RAB5A, CHLSN, SURF6, SERBP1, IRGQ, VBP1, FASN, KPNB1, DARS2, TAPBP, SULT1B1, PIH1D1, OTUB1, CNOT10, VDAC3, NCAPH, ARHGEF7, TARS1, ADISSP, SMAD4, RMI2, MSH3, OSTC, EXOSC2, AAAS, TCOF1, DOCK8, HMBS, PLA2G4A, PPP2R5A, MDN1, HNRNPM, CARS1, ZNF638, TNPO3, RPA3, SON, PCMT1, PAPPA2, UNC45A, STRN4, INTS11, HDGF, INF2, NUB1, PFKFB3, LRRC8D, HIBCH, KCNAB2, NELFE, RPL4, CCND3, LRRC59, PSMD1, EXOC5, TRIM11, UBL4A, GLYR1, GMIP, ESD, PGAM1, MAP3K7, SRPRA, CAPZB, GMPS, EXOC3, RPUSD2, UBE2L6, DNAJA1, EHD1, XYLB, MVP, EEF2, PPP2R2A, GMEB2, PPA2, SLK, HEATR6, MTA1, PDLIM2, NCAPD2, LRRC14, SUPT16H, HUWE1, CBFB, BROX, DKC1, IDI1, VASP, NMRAL1, HNRNPA2B1, GNPNAT1, PSMA1, EIF3J, SLFN11, TBC1D1, RPL23, ME1, NIBAN1, SYNCRIP, FUS, PSMA6, GATM, STK39, LPP, PGM1, CADM4, SRP68, DTNA, MRTO4, KIFBP, ECH1, BAG1, TUBGCP2, LRCH4, CSTF2, ATF7IP, HSP90AA1, MTX2, NASP, CCT4, ANAPC16, RAB7A, DIDO1, LCP1, HYOU1, TRAPPC12, MAP4, GNL2, FRYL, MED21, ERP44, OXSR1, ENO1, PFDN5, CHD4, PSMA2, YWHAG, EIF5B, TBCC, FGD3, BIN1, DUSP23, DNM1, TSFM, KHSRP, MAD2L1BP, ABRACL, RBM25, CLTB, U2AF2, LPXN, RB1, DDAH2, GNE, SNF8, ERLIN1, MED10, NOSIP, PPP1R7, NRBP1, XRCC4, GOPC, PDCD6IP, DCTPP1, UGP2, POLR1C, SCYL1, UIMC1, ANKRD54, HTATSF1, NIT1, EIF3E, GOLGA2, SMARCAD1, YWHAH, ZC3HC1, EZR, PSMD2, NLRP9, PRMT9, EIF2S1, ZNF217, N4BP1, COMMD5, ZGPAT, PPP1R3D, RENBP, KCTD12, SLC35F3, ATP6V1A, PRMT6, ARMC1, LONP1, MAPK1, SRGAP2, ERAP1, MANBA, ARPC5, DTYMK, COMMD9, PNP, RING1, TAF4, QKI, GSS, LSM2, NLRC4, SKP2, TYMP, TJAP1, FBXO9, UQCRC2, PFN1, SZT2, EEF1A2, ANKRD44, U2SURP, KHDRBS1, ENY2, STUB1, KANSL1, RGS19, TWF2, TTLL12, QTRT2, COG2, WASF2, PRPF4, ACTR6, MNAT1, TPX2, EIF3G, TSLIG3C, RABGEF1, PA2G4, WBP2, APBA1, PPP6R1, BRAP, ERO1A, APOBEC3C, HNRNPC, NOP10, HADHB, DRAP1, TRMT11, ACTL6A, TPR, PRDX6, LYPLA1, MON1B, TXN, KRI1, AFG3L2, SKIC2, COG7, YDJC, PHF6, TK1, RRAGC, PSMA7, COPS3, SGF29, ACSF2, DESI1, AHNAK, NCBP1, MYO9B, EIF6, FAM91A1, THOC7, RPS11, KLC4, GOLGA3, ACADVL, UQCRH, SPR, PGP, ZNF687, ERP29, CENPV, METTL26, PSMD7, ARHGDIA, TRIP12, NCKAP1L, TTC9, SGTA, NUMA1, IMPDH1, HSD17B4, RNF146, UBE4B, CLASP2, DCXR, PDCD6, CHRAC1, IMPA2, CFD, CD109, LRRFIP1, PM20D2, KATNA1, CSRP1, PRRC2A, TBC1D24, PEBP1, CTSS, LSM7, PACSIN2, GABPA, SMC2, SPATS2L, STING1, CYRIA, FXR2, PTPRC, RPAP3, RAB5C, ZWILCH, HSF1, TSPYL5, PYGB, AKAP9, CD2BP2, NRF1, IKZF1, PRPS2, TSLIG2, PAIP1, EIF3I, NCAPG, MED15, CNOT3, PEX19, AKR1B1, DCTN3, CPSF6, PFKL, RTN3, NHP2, UQCRC1, GPD2, MCTS1, GPD1L, AHCYL1, ST18, MCM4, FABP5, CTSG, F2, NADSYN1, WDFY4, AP1B1, TXNL1, CPNE2, RSBN1L, CISD2, RPRD1B, SDSL, IRAK3, SMNDC1, MEPCE, AKT1S1, NUMB, RANBP9, ACSL3, CTNNB1, PABPC1, EIF4A1, GNAS, IPO7, PEF1, CRLF3, FHL1, PSMD4, PDHA1, COPS6, PSME3, NUDT16L1, DGKA, TFDP1, ARHGAP9, CRYZ, FBXL12, LMNB2, THOC3, PPP1R21, TKFC, DBNL, MAP2K5, UBR7, EIF4G2, ACOT8, FCF1, ESS2, EIF2B1, PRAM1, PAK1, ROCK1, HNRNPH2, IMPDH2, PPME1, MTPN, SIRT2, ANKLE2, SLU7, PKNOX1, SRSF1, MCM7, BLMH, ATP5PD, CAPG, TACO1, EFTUD2, PNPLA2, DEK, RPLP1, CSE1L, PPP1R10, TOP2A, MAPRE1, DHX9, MEN1, IDH2, IRF2BP2, GRB2, VCP, ARRB1, SNRNP70, PYCR2, RNF31, SLBP, OXR1, NOCT, MRPS11, IL1RAP, POLD1, COPG2, UBE3A, TUBA4A, ORC5, PIK3R1, DNAJA4, MYO6, GGPS1, LIMD1, PNPO, TBCB, RBM26, EIF2S3, CC2D1B, TRIP13, SPTBN1, ESYT1, MGMT, POLR2G, TNFAIP2, ELF2, TAGLN2, MYL9, RAC2, FCHSD1, CD2AP, CALR, CENPM, EXOSC7, CENPH, CUL3, TRMT1, RXRB, MEFV, ORC6, RNASEH2C, FHL3, HGH1, PLD4, RTCB, ATM, AK2, SPG11, HSPH1, C9orf78, SCRIB, HCCS, ACTR10, KLHDC3, VAV2, GALK1, MORF4L2, ACADSB, PMVK, FGD2, ELP6, GTF2I, SLC25A24, LSS, PRPF19, PPP3CA, ADRM1, PTER, VAC14, INPPL1, FKBP15, ANXA11, SMAP2, PPP2R1B, PSTPIP2, GRPEL1, TRAPPC4, GSTZ1, RAP1B, NFKB1, STAB1, FASTKD1, PAFAH1B1, COQ9, CAST, ALDH9A1, RPS21, DRG2, ARIH1, TENT5A, MRPL42, AHSA1, PTPN12, GLUD1, PPIH, CORO7, ERI3, IPO11, COG3, UBE2L3, STAT1, SMARCC2, CDK19, CIB1, ILKAP, POLR2C, NUDCD2, SH3BGRL3, UBA7, XRCC5, VAPA, SKAP2, SKP1, PPP6R3, FKBP4, CTNNA1, KIF5B, RUNX1, PHB1, XPO7, CRTAP, SHTN1, NUBP2, PSMB2, PARP1, SEPHS2, RP2, PTGES3, TARDBP, CAMK1, UBA3, UBA5, BLVRB, RANGAP1, MTHFR, MORC3, RFC5, GADD45GIP1, LRRC20, FEN1, RPL5, DNM2, HDAC1, COPS4, WDSUB1, EIF3H, STAT5B, SNX1, PSAT1, EHD2, TKT, EHMT1, NAP1L4, ADAR, AIP, TRA2A, PES1, RPRD2, DCPS, GRK2, APOBR, SRPRB, GPHN, PDXP, GTF2H2C, RAF1, TRAF2, RPLP0, SNX30, ARHGEF18, ADK, SUCLG1, UBE2I, NAPA, MSL3, EPRS1, PLOD1, PTPN11, RO60, TBC1D22A, CPSF2, RPS6KA1, SUCLA2, UBE2Z, LANCL1, PDIA4, RIN3, MICOS10, RCSD1, SMAD2, TOE1, CUL4A, RBM8A, VDAC2, RABGGTA, ABHD12, GRIPAP1, SART1, LRRC57, RPS5, ZC3H7A, ZNF318, SNX32, IPO5, ACIN1, MTOR, GPX7, KTI12, VCL, ITPA, PCM1, PSMG1, FECH, TMX1, NVL, USP10, STXBP3, TOMM20, THOC2, DNAJC13, CPNE1, RNASEL, PPFIA1, GDPGP1, WDR55, ANP32B, EEF1A1, GGA2, TSR2, RPSA, ANXA7, INTS8, MRPS18C, CNP, CLUH, SCLY, HDAC9, GFM1, SERPINB6, CHEK2, ALDH2, RPS14, PRMT1, TBL1XR1, EXOC6, TIAL1, RGS14, EIF2D, NAP1L1, MRPL58, WASHC5, NXF1, TPM4, TDRD7, CHORDC1, DDX56, MEMO1, NSUN2, NDUFB1, DCK, ERH, ACAP2, PHF3, ERLIN2, HS1BP3, TIMM29, CNOT2, C2, PPT1, RRS1, F8A1, PSIP1, KHDC4, OPA1, WARS1, TPK1, ALDOA, SNX18, EIF2B2, NLRX1, GIT1, CNN3, ADH5, NDUFAB1, PGM2L1, OSGEP, DDX46, IRAG2, HARS1, AIFM1, PYURF, DHX15, DYNC1LI2, CLNS1A, SLC25A10, SKIC3, MTCH2, CAMK2D, GBA1, TSPO, AKAP1, TCEA1, SH3GLB2, TAP2, ASL, TECR, LAP3, PMPCB, XPO1, EEFSEC, SETD3, RPP30, HDHD5, USP5, ACTBL2, CTSD, RAD1, IGF2BP2, STAG2, OPN5, MOB3A, SMARCA5, SNRPD3, ZC3H11A, DCP2, NUTF2, EXOSC10, HSPA4, ELP2, DAZAP1, PTP4A2, DCTD, UBE2N, NBEAL2, NAA10, ATP5PO, PHF10, DCTN6, PKN1, NDUFAF4, GMPPB, NAXD, PGLS, TXNDC17, NIT2, PPP1R27, MAPKAPK3, DOP1B, PAG1, PRDX2, HDLBP, STAT3, MTG2, ACOX1, PPP1R9B, COPS5, NCOR1, MFN2, IDH3A, DFFA, PLAA, GRSF1, RMND5A, ZMPSTE24, DSTN, TBC1D5, BCLAF1, CASP1, TCF12, SND1, SNX5, DENR, AP3S1, NFS1, ATF2, PFKP, XPO5, TMCO6, BLOC1S5, NEK9, KPNA2, COPB2, GNB1, EIF3F, CAMKK2, HERC2, SRXN1, HMGCL, UTRN, WTAP, ARL2, PI4KB, SEC24D, SPG21, SSU72, RHOG, RIMOC1, ACAD9, ACAT1, TBCE, BABAM2, GNAI2, NPEPL1, SUPT5H, HMGCS1, MMAA, CSTF2T, CTBP2, IGFLR1, MRPL44, GABPB1, RELA, ERI1, ATXN3, LTA4H, PCNA, INTS10, NUDT2, RFC3, AAK1, WDFY1, ARFGAP1, RPL14, USP19, IQGAP1, SNRNP40, MGST3, EID1, NUP160, ETFB, TMT1B, FTL, TXLNA, SORBS3, DOK3, SF3B3, FNBP1, STK10, ISG15, MYO18A, POP7, ARHGEF1, GLIPR2, SHARPIN, APEX1, CKAP5, ATG7, UROD, SVIL, AGPS, ARF1, RIPOR1, BUB3, EARS2, POU2F2, LIN9, WIPI2, ME2, DOK2, PMPCA, MAPRE2, MARCKSL1, SMC4, LYPLA2, NSD3, DDT, TTI2, GFUS, RSBN1, RAB11FIP1, CNOT1, VPS28, LAS1L, SNX9, CDC42, MICU1, RPS4X, SRRT, TRMT1L, MAPKAPK2, ANKRD13A, ARCN1, DNAH8, NEK7, MPHOSPH8, NDRG3, THOC6, RAB23, RNF126, NOP56, SNRPF, WDR26, ZBTB37, RABL6, POLD2, ZC3H14, CCT3, DYNC1LI1, RPL10, POLR3D, CRABP1, STK26, THOC5, RNF20, RPL22, RIC8A, SLC25A20, SUGP2, NUP214, TASL, NPM1, SNTA1, RAB35, GSK3A, PTCD3, MAF1, CYC1, SATB1, ALKBH4, GSDME, MCCC2, UBL7, TRAPPC8, GNG5, PQBP1, ASCC3, FCRL5, HSP90AB1, NUP210, MPST, DHRS4, NUP155, XPOT, RTN4IP1, PTPN6, FRY, NUP43, GTF2B, CWC27, PPM1G, MBNL1, GNB2, PELO, TADA3, GCFC2, CHI3L1, PITHD1, ANKMY2, IPO4, XPO4, TRIP6, NMD3, VAT1, SRP72, RALGAPB, TUFM, GLO1, CCT5, LYST, DENND2D, PPP1R12C, SNRPE, UBXN4, VDAC1, GALK2, CCAR1, QRSL1, SAR1A, PTK2B, SSC4D, SAMM50, MYBBP1A, DBN1, NONO, CDK5, POTEJ, CERT1, METAP1, ARAP1, MRRF, KBTBD11, AFG2A, TOR4A, RPAP1, VPS51, ACSL1, HPS6, PTPN7, BZW2, TRIM24, PPP2R3A, BRF2, API5, MESD, DIAPH2, ACSL4, FKBP5, C3orf38, FDPS, NUP133, PPP2R1A, STRAP, IFI35, FLAD1, GIGYF1, ENOPH1, TOM1, PCBP1, MAP2K4, GLRX3, PRPSAP1, GLRX, AFTPH, FTO, WDR91, AP3D1, CLIC1, CCDC93, TANGO2, GAS7, GMEB1, UQCC2, PLEKHF2, AP2A1, NGLY1, FKBP8, HMGB3, THUMPD3, TRA2B, ACAT2, NCF2, POLR2I, TTC4, DCAF7, ITM2B, MTMR6, ABCE1, SIRAL1, SLIRP, RANBP2, MSN, GSPT1, HSD17B10, SLC25A5, CCAR2, SPTAN1, RBBP4, SENP8, VAPB, FBL, RCC2, RIPK2, FLII, DDX17, SF3B6, ATXN10, WDR77, PRKAA1, STIP1, DUT, PSMD11, AP1G1, SDHA, GDAP2, TCP1, GNPAT, HPRT1, DIAPH1, CINP, UBE2G2, MED4, TUBB2B, PPP4R2, TCERG1, GCDH, AP4B1, HDAC3, ARFGEF1, PLRG1, GCN1, ANO9, PRKCSH, LIMA1, PJA2, PGD, CDC16, BOD1L1, SCAF11, RFC4, POLR2B, FAF2, ALG13, PREP, ILF2, NUDT18, KDM3B, UBE2S, ATP5F1A, ELP4, POTEF, FTH1, GSDMD, EIF3K, TRMT10C, ALDH1L1, ORC4, FLOT2, PTPN23, SRPK1, RAC1, EIF3L, MSTO1, GPI, ILRUN, GSTO1, NCDN, ZHX3, SPTLC1, UBR1, GAPDH, WAC, GSK3B, GYS1, NAGA, CNN2, IMMT, ARMC8, SRP54, MRPS6, SCFD1, AMPD2, YWHAQ, FERMT3, ZNF561, COMMD3, NUP153, IPO13, LMNB1, PURA, PLIN3, ILF3, NDC80, SNAPIN, CCDC50, SCRN3, AKR7A2, MNDA, EIF2S2, EFL1, IRF5, UBE2O, UBE2F, CCT8, TXNRD1, RPS17, RANBP1, HNRNPH3, UBL5, INTS2, PHGDH, DAPP1, CTR9, PAN3, HSPA9, ZMYND8, SEC63, RNF40, HEATR5B, HDAC6, NLRP4, RAD50, TTC7A, UBAC1, MAVS, ITGB2, LAMTOR5, UFC1, HNRNPR, OTUD7B, GANAB, DYNC2I2, ERC1, TRNAU1AP, COXFA4, SGK3, CORO1A, DNAAF5
